Gene lists read by software from the paper's tables and supplementary files (Rummagene). Names were converted to human gene symbols, whatever the organism studied; row order is not kept.

Genes (48): ACTA2, ACTG2, ACTN1, ALAS1, ALCAM, ATP2B2, CACNA1C, CACNA1D, CACNB2, CCN2, CDH13, COL14A1, COL3A1, CSRP1, CXCL12, DAB2, EDNRA, ELN, FBLN5, FHL2, GLI2, HS6ST3, IRAG1, JCAD, KCND2, LARGE1, LHFPL1, LVRN, MYH11, MYL4, MYL9, MYLK, NRP2, OSR1, PIP5K1B, PLPP3, PRRX1, RSPO3, SEMA6A, SERPINE2, SMOC1, SMOC2, SRD5A2, SYNPO2, TAGLN, TSPAN4, UNC5C, ZNF385D
Column: pgen.1012302.s001.xlsx-Cluster_0_DEGs-Gene

Genes (49): AKR1D1, ALX1, APCDD1, BICD1, CDK14, CTBP2, CTNNA2, DAB2, DCAF12L2, DNAJA1, ELL2, ENOX1, EPHA3, GPC1, GREB1L, HERPUD1, HES1, HMGA2, HS6ST3, HSPA5, IQGAP2, JUND, LIMCH1, LRRC17, LVRN, MME, MXRA5, NELL2, NES, NOX3, OSR2, PDE10A, PTBP3, PTGR1, ROBO1, SDC3, SGCD, SMARCA2, SMOC2, SPARC, TFPI2, THBS1, TIMP3, TLL1, TMEM123, TUBA1A, TXN, UCHL1, VIM
Column: pgen.1012302.s001.xlsx-Cluster_1_DEGs-Gene

Genes (47): ADAMTS6, ALAS1, APCDD1, ATP2B2, CACNA1D, CACNA2D1, CPLX1, CST3, DDIT4, DNAJA1, DNAJC25, ELL2, FSTL4, GLIS1, GNG10, HAND2, HGF, HOXA9, HS6ST3, ID1, ID3, LDAH, LOX, LVRN, MYLK, NANOS1, NOX3, OSR1, OSR2, PIP5K1B, PLK2, PLPP4, PPFIBP2, PRRX1, PTPRT, RCN1, SDC3, SMARCA2, SMOC2, SNTG1, SYNPO2, TMTC2, TXN, VCAM1, VIM, WNT4, ZNF385D
Column: pgen.1012302.s001.xlsx-Cluster_2_DEGs-Gene

Genes (49): ABLIM2, ADAM12, ADAMTS18, ADGRA1, AKAP12, ALDH1A3, APOA1, ARHGAP28, CALD1, CCDC102B, CHST15, COL14A1, COL26A1, COL3A1, COL8A1, CST3, CXCL12, DLG2, FAT4, FBLN1, FILIP1, GRK5, KCNQ3, KCNQ5, LUM, MAF, MAML2, MEIS2, MMP16, MMP2, MN1, NCAM1, NRXN3, PCDH7, PIK3R1, PLCL1, PLOD2, PMEPA1, POSTN, RSPO3, SEPTIN11, SH3KBP1, SORCS2, SRGAP1, SVEP1, TCF21, TENM4, TGFBR3, WWOX
Column: pgen.1012302.s001.xlsx-Cluster_3_DEGs-Gene

Genes (47): ABLIM1, ADAMTS17, ADAMTSL1, AFDN, ANGPT1, ANXA2, BNC2, CAMSAP2, CCDC85A, CDH18, CDH4, CDK8, CNKSR2, COL4A5, COL4A6, DMD, DMRT1, DOK6, DPP6, DPY19L1, FREM2, GABRG3, GJA1, GPC6, IL1RAPL1, ITGB8, KRT18, KRT24, KRT7, LRBA, MCC, NHS, NKAIN2, NLGN1, NPAS3, NPNT, PCDH11X, PODXL, PTPRD, RDH10, SCML2, SEMA3D, SGCZ, SOX6, TGFB2, TRPM3, ZFYVE28
Column: pgen.1012302.s001.xlsx-Cluster_4_DEGs-Gene

Genes (47): ADAMTS6, AKAP7, ALDH1A3, APCDD1, ATP2B2, BICD1, COLEC12, COTL1, CPE, CPLX1, CPXM2, DNAJA1, DNM3, ELL2, EPHA3, FSTL4, GLIS1, GPR173, GREB1L, HGF, KCNC2, KCNMA1, LHFPL2, LOX, NANOS1, NOX3, NR4A3, NRARP, NTN1, OSR2, PCDH15, PLK2, PTBP3, PTGR1, RAB3C, RASD1, RNF38, SDC3, SERTM1, SETBP1, SGCD, SIAH1, TBX3, TMEM123, VCAM1, WNT4, ZNF503
Column: pgen.1012302.s001.xlsx-Cluster_5_DEGs-Gene

Genes (46): ANLN, ASPM, BIRC5, BRCA1, BUB1B, CCNB1, CDCA3, CDK1, CENPE, CENPF, CENPW, CKAP2, CKS1B, DCLK2, DIAPH3, DLGAP5, G2E3, H2AJ, HMGB2, HMMR, INCENP, KIF11, KIF15, KIF20B, KIF4B, KIFC1, KNSTRN, KPNA2, LMNB2, MAD2L1, MXD3, NDC80, NUF2, NUSAP1, PBK, PLK1, RRM2, SMC2, SMC4, SPC25, TACC3, TOP2A, TPX2, TTK, UBE2U, UHRF1
Column: pgen.1012302.s001.xlsx-Cluster_6_DEGs-Gene

Genes (47): ADAM12, ADAMTS19, AFAP1, BAMBI, BMPER, CADM2, CDH6, CSMD1, CSRP2, CUX2, DLGAP1, ERBB4, FBN2, FNDC1, GRID1, ID1, IGFBP5, IYD, LDLRAD4, LMO4, LSAMP, LURAP1L, MAFB, MAML2, MSX2, NAV3, NEFM, NREP, OSMR, PLPP4, PLXDC2, POSTN, PPFIA2, PPP3CA, PRR16, SAMD11, SH3PXD2A, SLC8A3, SMAD6, SMAD7, TAFA5, TMTC4, TRIM2, TRPC4, TRPM3, UNC5B, ZNF462
Column: pgen.1012302.s001.xlsx-Cluster_7_DEGs-Gene

Genes (48): BMPR1B, CADM1, CDH2, CELSR1, CLDN1, CLDN3, CRABP1, DACH2, DCDC2, EPCAM, ESRP2, EZR, FGFRL1, GFRA1, GLIS3, HS6ST1, KANK1, KCNQ1, KDM4C, LGR5, LHX1, MAP1B, MECOM, NBL1, NDRG1, NEDD9, PAWR, PAX2, PCP4, PDGFA, PDGFC, PDGFD, PGM5, PPDPF, RBFOX1, RBM47, RUNX1, S100A6, SEMA3A, SEMA6D, SHISA9, SHROOM3, SORBS2, SPOCK3, STOX2, TENM2, TSPAN13, TSPAN8
Column: pgen.1012302.s001.xlsx-Cluster_8_DEGs-Gene

Genes (47): ADAMTS19, ADAMTS9, BAMBI, BMAL2, CALCRL, CECR2, CHSY3, CRISPLD2, CSMD1, CSRP2, CTSB, CUX2, FAT3, GAP43, GATA5, GATA6, GPX3, GRID1, GSE1, HAND2, IGFBP5, IYD, KITLG, LDLRAD4, LSAMP, MAFB, MSX1, MSX2, NEFM, PDE4D, PENK, PPFIA2, PRR16, PTN, RUNX2, SAMD11, SMAD6, SMAD7, SMAD9, SNAI1, SORCS1, SOX5, TBX20, TGFB3, TIAM1, TRIM2, UNC5B
Column: pgen.1012302.s001.xlsx-Cluster_9_DEGs-Gene

Genes (49): ACTA2, AIF1L, APOA1, ARHGAP42, CALD1, COL26A1, COL4A1, COL4A2, COL8A1, DLC1, EBF1, EDNRA, ENC1, EPB41L2, ETS1, FOXC2, FRMD4A, HSD17B12, IGFBP7, LAMA4, LFNG, LRRC4C, LUM, MCL1, MMP16, MYH9, MYL4, MYL9, MYO1B, NOTCH1, NRP1, OAZ2, PCDH18, PDLIM5, PEAK1, PIK3R1, PKDCC, PRKG1, RAPGEF5, RERGL, SEMA5B, SEPTIN11, STARD13, TCF21, TMSB4X, TMTC1, TPM1, TRIL, ZEB2
Column: pgen.1012302.s001.xlsx-Cluster_10_DEGs-Gene

Genes (48): ATP5F1C, BIRC5, CASK, CCDC80, CD99, CKS1B, CRABP2, CTNNA2, DCAF12L2, DCLK2, DNAJA1, DUT, ELL2, ENOX1, FOXP2, HMGB1, HMGN4, HS6ST3, IQGAP2, LHFPL1, LMNB2, MBNL2, MID1, MME, MXRA5, NASP, NDUFC2, NELL2, OSR2, PCNA, POLA1, PRDX4, RAB6A, RANBP1, RRM2, SGCD, SMARCA2, SMC2, SMOC2, TAF3, TFPI2, TMPO, TOP2A, TUBA1A, TXN, UHRF1, VIM, ZC3H13
Column: pgen.1012302.s001.xlsx-Cluster_11_DEGs-Gene

Genes (38): AK2, BNIP3L, BSG, CA13, EPAS1, FRYL, FTH1, GLRX, GPX1, H1-0, HBA1, HBE1, HBZ, HDGF, ISCA1, ITM2A, MGST3, NCOA4, NMRK2, NT5DC2, PRDX3, PSMB5, RBIS, RBM38, RHAG, SAT1, SKP1, SLC25A37, SLC4A1, SPTAN1, TFRC, TMEM183A, TPT1, TSPO2, TUBB1, UROD, WBP4, YBX3
Column: pgen.1012302.s001.xlsx-Cluster_12_DEGs-Gene

Genes (46): ADGRG2, ALDH1A1, ANK3, APCDD1L, AREG, ARHGAP24, ARHGEF28, ASTL, ATF3, ATP1B1, BICC1, BMP2, CALB1, CD24, CDH1, CLDN1, CLDN3, DCDC2, EPCAM, ESRP2, EZR, FREM2, FRMD1, GATA3, GSTA3, HNF1B, KLF5, KRT18, LAMA1, MAP3K5, MAP7, NDRG1, OTUD1, PAWR, PLA2G15, PLPP1, RBM47, RGN, RHOBTB1, SLC2A9, SLC4A4, SMS, SOX9, SPP1, TJP2, WNT9B
Column: pgen.1012302.s001.xlsx-Cluster_13_DEGs-Gene

Genes (47): BMPR1B, CADM1, CDH2, CDK1, CENPE, CENPF, CKAP2, CLDN1, CLDN3, CRABP1, DACH2, DCDC2, EPCAM, EZR, FABP7, G2E3, GFRA1, HMGB2, INCENP, KCNQ1, KIF4B, KPNA2, LGR5, LHX1, MECOM, NBL1, PAX2, PCP4, PDGFA, PDGFD, PGM5, POLE3, RBFOX1, RRM2, RUNX1, SEMA3A, SEMA6D, SHROOM3, SMARCA5, SORBS2, SPOCK3, TENM2, TOP2A, TPX2, TSPAN8, UBE2U, UHRF1
Column: pgen.1012302.s001.xlsx-Cluster_14_DEGs-Gene

Genes (46): ALDOC, C1QTNF12, CADM1, CCND2, CD24, CDH3, CELSR1, CHGB, CLDN1, CLDN3, CNKSR2, CRIP1, DACH1, DACH2, DCDC2, EPCAM, ESRP2, EZR, F3, FGFR2, GPX1, KCNQ1, LGR5, MECOM, MGP, MSX2, NBL1, NDRG1, PAX2, PDGFD, PLEKHA7, PPDPF, RBM47, REEP5, S100A11, S100A6, SIPA1L2, SLC6A15, SLIT2, SMAD7, STOX2, TENM2, TENM3, TGFB2, TSPAN13, VSNL1
Column: pgen.1012302.s001.xlsx-Cluster_15_DEGs-Gene

Genes (47): ADAMTSL1, ANXA2, ASPM, BIRC5, BNC2, BRCA1, BUB1B, CCDC85A, CCNB1, CDK1, CENPE, CENPF, CKAP2, CKS1B, CNKSR2, COL4A5, COL4A6, DIAPH3, DLGAP5, FREM2, G2E3, GABRG3, GJA1, GPC6, HMGB2, INCENP, KIF15, KIF4B, KPNA2, KRT18, KRT24, KRT7, NHS, NKAIN2, NPNT, NUSAP1, PODXL, SGCZ, SMC2, SMC4, SOX6, SPC25, TACC3, TOP2A, TPX2, TUBB4B, UBE2U
Column: pgen.1012302.s001.xlsx-Cluster_16_DEGs-Gene

Genes (49): ADAMTS3, ADGRB3, AKR1D1, ANO1, AP3B1, ARSB, BRSK1, C8orf34, CACNB2, CDH4, CHRM3, CNTN4, COL8A1, DMRT1, DPP6, EDIL3, EFNA5, ELK3, ENOX1, ERBB4, ETS1, FHOD3, FZD2, GPC1, HAPLN1, HERPUD1, HMGA2, HSP90AA1, HSPA8, HSPB9, HTRA3, LPAR1, LTBP1, MAP3K1, MME, NELL2, NRXN3, OPRM1, PDE3A, PDZD2, PSIP1, PTBP3, ROBO1, SEMA5A, SLC8A3, TFPI2, TRPM3, VCAN, ZNF608
Column: pgen.1012302.s001.xlsx-Cluster_17_DEGs-Gene

Genes (46): ADAMTS19, ASPM, BAMBI, BMAL2, BUB1B, CDK1, CENPE, CENPF, CKAP2, CKS1B, CKS2, CSRP2, CUX2, DIAPH3, DLGAP5, FAT3, GAP43, GATA6, HMGB2, IGFBP5, INCENP, IYD, KIF11, KIF15, KIF4B, KPNA2, MSX1, MSX2, NEFM, NUSAP1, PENK, PPFIA2, SAMD11, SLC8A3, SMAD6, SMAD7, SMC2, SMC4, SOX5, SPC25, TACC3, TOP2A, TPX2, TRIM2, UBE2U, UNC5B
Column: pgen.1012302.s001.xlsx-Cluster_18_DEGs-Gene

Genes (37): ARHGAP15, ATP6AP1, BIRC2, CCL4, CD44, CD74, CKB, CSF1R, CTSD, CYRIA, ELMO1, HMOX1, IFI30, IL1R2, LAPTM5, LCP1, LY86, LYN, MEF2C, MITF, MT4, NPHS2, NRK, PLBD1, PLXNA4, PLXNC1, PMEL, PTPRO, PTPRQ, RASGEF1A, SLC40A1, SLC6A6, SPI1, SQSTM1, STAB1, STMN2, TFEC
Column: pgen.1012302.s001.xlsx-Cluster_19_DEGs-Gene

Genes (46): ADGRL4, APLN, APLNR, APOLD1, ARHGEF9, CD34, CDH5, DLL4, ECSCR, EDNRB, EGFL7, ELMO1, EMCN, ERG, FLI1, FLT1, FLT4, FOXO1, HHEX, KCNJ2, KDR, KLF2, KLHL4, LMO2, MEF2C, MGLL, MMRN2, MYCT1, PDE1C, PIEZO2, PLVAP, PLXND1, PPP2R2B, PRCP, PTPRB, RAPGEF5, RASGRP3, SHE, SOX18, SPNS2, STAB1, STAB2, TEK, TIE1, TM4SF1, VWF
Column: pgen.1012302.s001.xlsx-Cluster_20_DEGs-Gene

Genes (46): ATP5F1C, ATP5PF, ATP5PO, C12orf57, CCT2, CCT8, EIF2S3, EIF3D, EIF3L, ESD, GAPDH, HMGB1, HMGN1, LDHB, MRPL57, MRPS6, NAP1L1, NDUFA12, NDUFA6, NDUFB2, NDUFC2, PCP4, PSMC2, RBX1, RPL18A, RPL21, RPL24, RPL3, RPL31, RPL8, RPS11, RPS16, RPS3, RUNX1, SLC25A3, SLC25A6, SNRPF, SOD1, SSBP1, STMP1, TAF10, TMSB4X, TOMM22, TPI1, TPT1, UBE2N
Column: pgen.1012302.s001.xlsx-Cluster_21_DEGs-Gene

Genes (44): ABCB10, AK2, CA13, COXFA4, CPOX, EIF5A2, FECH, FTH1, GSTA4, H1-0, HBA1, HBE1, HDGF, HMBS, HMGB1, METAP2, MRPL24, MRPL51, MYCBP2, NARF, PDE3B, PRDX3, RDX, RHAG, RPL18A, RPL21, RPL3, RPL8, RPS11, RPS16, RPS20, SAP30, SLC25A37, SLC4A1, SNRPF, SOD1, STMP1, TFRC, TMEM14C, TSPO2, TUBB1, UROD, WBP4, YBX3
Column: pgen.1012302.s001.xlsx-Cluster_22_DEGs-Gene

Paper: PMC13652249
